Paper: PMC7179764
Source: Rummagene, which extracts columns of genes from supplementary tables. Genes are given as human symbols even where the study used another organism, and not in the table's order.

Column: fimmu-11-00497.nxml--Gene
Caption: whether the components of the NAPDH oxidase complex are affected during F. alocis challenge (**Table 2**)  Fold change of Components of NADPH Oxidase Complex compared to basalENSG00000165168ENSG00000051523ENSG00000158517ENSG00000116701ENSG00000100365ENSG00000128340ENSG00000116473
Genes (5): CCL5, CXCL5, GAPDH, NCF1, NOD2

Column: fimmu-11-00497.nxml--Ensembl_Gene
Genes (7): CYBA, CYBB, NCF1, NCF2, NCF4, RAC2, RAP1A
